Source: Rummagene, which extracts columns of genes from supplementary tables. Genes are given as human symbols even where the study used another organism, and not in the table's order.

Genes (17): AUTS2 BEND3 CALML4 CEL FYB1 GFY IGDCC3 LAMC2 LSG1 LYL1 MT1E NCAPD2 PODNL1 RPS6KC1 SLCO2A1 TOP1MT ZCWPW1
Column: 13256_2024_Article_4685.nxml-Table_1-Gene

Paper: PMC11323601
